Paper: PMC11456927
Source: Rummagene, which extracts columns of genes from supplementary tables. Genes are given as human symbols even where the study used another organism, and not in the table's order.

Column: ns-2448494-247.nxml-Table_1-Gene
Genes (8): WTAP, MAP1LC3A, GAPDH, VIRMA, ATG5, METTL14, METTL3, ATG7
